Paper: PMC2705772
Source: Rummagene, which extracts columns of genes from supplementary tables. Genes are given as human symbols even where the study used another organism, and not in the table's order.

Column: MBD2009-348916.nxml--Gene_symbol
Caption: exhibiting the strongest reduction in expression triggered by oxo- or cisplatin are shown in **Table 2**  Selected genes exhibiting > fourfold commonly downregulated expression in H526 cells treated with oxoplatin or cisplatin compared to untreated control cells classified according to their cellular function. For gene expression analysis H526 SCLC cells were treated with 3.75 μM oxoplatin or 4.1 μM cisplatin, respectively, in tissue culture flasks for three days. Thereafter, RNA of control and treated cells was extracted, and gene expression was analyzed using Applied Biosystems Human Genome Survey Microarray V2.0MAZHOXC4CUGBP1TNFRSF6BBCL2L1KRT7MGC8685CAPN1STMN3RDXCD151PODLX2TD-60SCARF2SPTBN1SMARCA3MAP4OAZINPTPN18NXPH4CSNK1G1CSKTIP-1PHLDB1IL13RA1G6PDPFKLSLC37A4ATP1A3OTUB1SLC29A1SLC16A1EPN1VAMP2IPO7XPO1DDX3X
Genes (36): IL13RA1, SLC16A1, PODXL2, TNFRSF6B, VAMP2, NXPH4, HLTF, MAZ, ATP1A3, PFKL, BCL2L1, PTPN18, EPN1, AZIN1, XPO1, CD151, SLC29A1, PHLDB1, G6PD, IPO7, KRT7, CSK, CSNK1G1, CELF1, RCC2, TAX1BP3, SPTBN1, RDX, OTUB1, HOXC4, CAPN1, MAP4, DDX3X, STMN3, SLC37A4, SCARF2
